Paper: PMC11937236
Gene lists read by software from the paper's tables and supplementary files (Rummagene). Names were converted to human gene symbols, whatever the organism studied; row order is not kept.

Column: 41467_2025_58151_MOESM4_ESM.xlsx-Shell_HC-Genes
Genes (24): ADRA2B ANG CCDC28B CCN1 DARS2 DCLRE1C DHX33 DUSP23 FAM13A FEZ2 IGBP1 MESP2 PCDHB4 PECR RAB13 RFC4 RND3 SHROOM2 SRSF12 TENT5A TEP1 TM7SF2 WIZ ZDHHC24

Column: 41467_2025_58151_MOESM5_ESM.xlsx-Core_Ctx_vs_Sal-2000-2023_QIAGEN_All_rights_reserved
Genes (431): ABCB6 ABCC4 ABRA ACOX1 ACSL4 ACSS2 ACTC1 ADAM12 ADAMTS12 ADAP1 ADGRE2 ADH1C ADRA1B AGPS AGT AGTR2 AHR ALDH1A2 ALDH2 APEX1 APOE AR ARAF ARHGEF1 ASCL1 ATF3 ATF4 ATG7 ATP7B BAHCC1 BCAR1 BCL11A BCL11B BCL2A1 BMP10 BMP4 BNIP3L BRCA1 C10orf71 C5 CAB39L CARD9 CASQ2 CBX3 CBX5 CCAR2 CCL11 CCL2 CCN2 CCND1 CD2 CD24 CD247 CD300LF CD36 CD38 CD44 CD70 CD82 CDK19 CDK4 CDKN1A CDKN2A CDKN2B CHADL CHEK1 CHRNA1 CKAP2L CLEC4G CLU COP1 COPS5 CREM CSF1 CSF1R CSF2 CSF3 CSHL1 CSK CTNNB1 CTSG CUL3 CX3CR1 CXCL12 CXCR4 CYP19A1 CYP2J2 CYP3A4 DACH1 DDX25 DDX28 DHCR24 DIO3 EGF EGFR EGR4 EIF2AK4 EIF4E EIF6 ELOVL3 EP300 EP400 ERBB2 ERBB3 ERCC1 ERCC3 ERCC4 ESR1 F2 FANCG FAS FAT1 FBXL5 FBXO32 FGF2 FGF4 FGFR2 FH FKBP5 FLCN FOXJ1 FOXP3 FSHR FYN FZR1 GAB2 GATA2 GATA4 GCNT1 GDF11 GFI1 GLI1 GNA14 GNA15 GNAQ GNAS GPD1 GRAP GRIN3A GRK2 GSR GSTO1 GSTP1 GTF2IRD1 H1-6 HAND2 HAVCR2 HDAC1 HES1 HGF HIC1 HMGA1 HNF1A HNRNPL HOXA3 HOXA7 HOXA9 HSF4 HSP90AA1 HTR2A IFITM1 IFNB1 IFNL3 IFRD1 IGF1 IGFBP2 IKZF1 IKZF2 IKZF3 IL10 IL13 IL15RA IL17F IL1A IL1R1 IL23A IL2RG IL3 IL4 IL5 IL9 ILF3 IMMT INHBB INSR IPO9 IRAK1 IRF1 IRF2BP2 IRF3 ITCH ITGAL ITGB3 ITK JAK3 JUNB KAT2B KAT5 KCNIP3 KDM3B KDM5A KIDINS220 KITLG KLB KLF3 KMT2D KPNA2 KRAS LAMA2 LAMA4 LAMTOR2 LARP1 LDLR LEF1 LGR5 LIF LILRB4 LIPG LTK MALT1 MAP2K5 MAP3K3 MAP4K4 MAPK10 MAPK3 MAVS MBD5 MED24 MET METTL3 MFSD2A MIF MLANA MLIP MLXIPL MMP2 MMP7 MNT MOG MOS MSTN MTA1 MUC1 MXD1 MYC MYCL MYD88 MYOD1 MYRF NCK1 NCSTN NEDD9 NFATC1 NFATC3 NFE2L2 NFKB1 NFKBIA NFYA NFYB NLRX1 NONO NOX1 NOX4 NPC1 NR1H4 NR1I3 NR3C2 NR5A1 NRAS NUMB NUPR1 OGA ONECUT2 OTUB1 OTX2 OXTR PAG1 PAK2 PAX5 PAX7 PBRM1 PBX2 PCGF6 PCSK1 PCYT1A PDK1 PGK1 PGR PGRMC1 PHB2 PHIP PIM1 PLA2G6 PLAG1 PML POR PPP2R1A PPP2R5C PPP3CB PREX1 PRKAR1A PRKCA PRL PRMT1 PROM1 PRR7 PTBP1 PTEN PTGER2 PTGFR PTPRJ PTPRR PTPRS RABL6 RAD51AP1 RAG2 RASGRF1 RBM14 RBPJ RCAN1 RCAN2 RGL2 RGS2 RGS4 RICTOR RIMS2 RIOX1 RLN1 RLN2 RNF216 ROCK1 RORC RPS3 RPS6KA3 RSPO1 RSPO2 RTP1 S100A8 S100A9 SAA1 SAFB SAFB2 SCAP SEMA3C SENP1 SGPP2 SH3TC2 SHOX2 SIAH2 SIVA1 SIX1 SLC13A1 SLC25A13 SMARCA5 SMTNL1 SNCA SNED1 SNX1 SOAT1 SOD1 SOX2 SPN SPRY2 SPTLC2 SREBF1 SRF SST STAT1 STAT5A STAT5B STAT6 STIM1 STING1 STK11 STMN1 STRA8 SUB1 SYF2 TAF1 TAF10 TAL1 TCF3 TCF4 TCF7L1 TCF7L2 TCL1A TEAD1 TEAD4 TET2 TFEB TFRC TGFA TGFB1 TGFB1I1 TGFBR2 TGS1 TICAM1 TJP2 TLR2 TMPO TNFSF10 TNFSF11 TP53 TP73 TPH1 TRAF3 TREX1 TRIM3 TRPS1 TSHZ3 TYR UCHL1 UCP1 UHRF2 USP22 UXT VAV2 VAV3 VCAN VDR VHL WBP2 WDFY2 WWTR1 ZAP70 ZBTB20 ZC3H12A ZFP91 ZFPM1 ZMPSTE24 ZNF395

Column: 41467_2025_58151_MOESM5_ESM.xlsx-Core_HC_vs_SAL-2000-2023_QIAGEN_All_rights_reserved
Genes (100): ABCC9 ACOT11 ACSS2 ANTXR1 ARHGAP31 BAIAP2 BLTP3A BMX BTNL2 CACNA1D CACNB2 CACNB3 CDK5 CELA1 CLCN1 CLCN3 CLDN7 COX5B CREB1 CREBZF CRH CRTC2 CST5 CYP11B2 DECR1 DLG3 DNAJA2 DNAJB1 ELOVL3 ERBB2 ESR2 FICD FREM1 FREM2 GBX2 GNAT1 GNG2 GPS2 GRM2 H2BC17 HAO1 HAP1 HDAC4 HNRNPH3 HSPBP1 ICMT IRAK1BP1 KCP KIF3B KLF14 LMO4 MAP3K12 MAP3K9 MBNL2 MBNL3 MEIS1 MYBBP1A NFX1 NPPB NPSR1 NSRP1 NUP153 OGA OSTN PALS1 PAX7 PBK PBX3 PHLPP1 PHLPP2 PLCD3 POR PRKCE PRMT8 PTF1A RAB4A RARA RGS4 RPS6KA2 SAT1 SIPA1L1 SIRT6 SIX2 SLC25A33 SLITRK5 SLN SNAI1 SPG7 SPON2 TCF7L1 THEMIS2 TRIM41 TXLNG UPF2 USP12 VWA8 WWP1 YWHAE ZNF687 ZSCAN1

Column: 41467_2025_58151_MOESM5_ESM.xlsx-Core_Ext_vs_SAL-2000-2023_QIAGEN_All_rights_reserved
Genes (489): ABCB4 ACKR3 ACSL4 ADA ADAM12 ADAM17 ADAM19 ADGRE2 ADTRP AGT AHR AIRE AKAP5 AKR1B1 AKR1C3 AKT1 ALDH1A2 ANGPT2 ANLN APOM APP ARHGAP5 ATOX1 ATP8A2 B4GALNT2 B4GALT1 BAIAP2 BCR BECN1 BGN BHLHE40 BICC1 BIRC5 BLOC1S5 BMP10 BMP7 BRD4 BSCL2 BTG2 C5AR1 C5AR2 C7 C9 CADPS2 CALR CAMK2D CARM1 CASP2 CASP8AP2 CBL CCK CCL2 CCL22 CCN1 CCN2 CCR2 CD36 CD44 CD47 CDC20 CDC42 CDC73 CDH1 CDK5 CEBPB CEBPZ CHI3L1 CHUK CIITA CIRBP CITED1 CKAP2L CLEC11A CMA1 CNR1 COL1A1 COL4A3 COL6A2 COL6A3 COLGALT1 CPE CPXM1 CR1L CREB3L1 CREBBP CSF1 CSF2 CST4 CTCF CTNNB1 CTSB CTSC CXADR CXCL8 CYP2E1 DAPK3 DCAF1 DDB2 DDR1 DDR2 DDX20 DDX43 DHODH DHX36 DIABLO DICER1 DKK1 DLG3 DLK2 DLL4 DLX4 DLX5 DLX6 DMD DNAH8 DNAJB12 DNM1 DNMT3A DSP DUSP1 DYSF E2F1 EBF3 ECSIT EDN1 EEIG1 EFNB1 EGF EGFR EGR1 EIF2A EIF2AK2 EIF2B5 EN1 ENTPD5 EP300 EPRS1 ERBB2 ERBB3 ERBB4 ERO1A ESR1 ESR2 ESRRA EZR F2 F2R FAS FASLG FBXL7 FBXW7 FGD3 FGF2 FGFR2 FKBP10 FLI1 FLT1 FLT3LG FN1 FOS FOXN2 FSTL1 FTH1 FTMT FZD6 FZD8 G6PC3 GATA1 GATA2 GATA4 GATM GBP1 GDF2 GDF5 GFI1 GFRA2 GHR GLI1 GLIS2 GLS GNA15 GNAQ GNAZ GREB1 GRIN1 GRM2 GRM3 H1-3 HDAC6 HES7 HGS HIF1A HLTF HMGA1 HMGXB4 HNF4A HOMER2 HOXA3 HOXD3 HP1BP3 HRAS HRH3 HSP90AA1 HTT IFNAR1 IFNGR1 IGF1 IGF1R IGF2 IGF2BP1 IGF2BP3 IGFBP2 IGFBP5 IKBKB IKBKG IL10 IL13 IL17A IL17RA IL20 IL27 IL4 IL6 IL6R INHA INHBA INPP5K INSR IRAK3 ISG15 ITGA11 ITGA5 ITGA9 ITGB1 ITGB3 ITGB6 ITGBL1 JUN JUNB KCNJ10 KCTD11 KDM1A KIF11 KIF3B KLF2 KLF4 KLF6 KNG1 KRAS LAMA5 LAMC1 LEP LGALS8 LIPE LMNA LRIG1 LRIG3 LRP5 LRP6 LYN MAP2K1 MAP2K3 MAP2K4 MAPK1 MAPK14 MARCHF5 MBTD1 MC4R MCOLN2 MEF2C MEF2D MEOX2 MFGE8 MGP MKNK2 MKX MMP13 MOV10L1 MST1 MTTP MUC16 MYB MYCN MYD88 MYH6 MYOCD MYOD1 NACA NBEAL2 NCSTN NET1 NEU4 NEUROD4 NFAT5 NFE2L2 NFKB2 NFKBIA NFYA NFYC NGF NKX2-3 NNMT NOS2 NOTCH1 NOTCH2 NOTCH3 NOTCH4 NPLOC4 NPM1 NPR1 NR1H4 NR3C1 NR4A2 NR4A3 NUCB2 NUMB OGT OLFM2 ORC2 OSM OSMR P2RY12 PAK1 PCDH17 PDGFB PDGFRB PEBP1 PHB1 PIK3AP1 PIK3R5 PIK3R6 PLA2R1 PLAU PLK3 PORCN PPARG PPARGC1A PRAG1 PRKAA1 PRKAA2 PRKCD PRKD1 PRKN PRL PRMT1 PRMT8 PSMB11 PTCH1 PTGES PTGS2 PTK2 PTPN3 PTPRC PTPRR RAB4A RAF1 RALB RANBP1 RARA RARG RBCK1 RBP4 RCE1 RCOR1 RECQL RECQL4 REL RET RFX1 RFX5 RFXANK RGL2 RGMB RHOA RIGI RIPK1 RNASEL RNF146 RNF41 ROBO3 ROCK1 RPS19 RSF1 RUNX2 RUNX3 RYK S100A8 S100A9 SAV1 SDC1 SEMA7A SF1 SFRP4 SFTPA1 SH3GL1 SHH SIRT6 SIVA1 SIX5 SLC27A1 SLC9A3 SLITRK5 SMAD1 SMAD7 SMARCA4 SMG6 SNAI1 SNAI2 SNCA SOCS1 SOX4 SP1 SP3 SP4 SPDEF SPRR3 SRSF1 STAT1 STAT3 STAT6 STEAP3 STK17B STK38 STMN1 STX12 SUCNR1 SUCO SUMO1 SUMO3 TAFAZZIN TBX5 TCF25 TCF4 TEAD1 TEAD3 TERF2IP TET1 TET3 TFAP2A TFEB TGFB1 TGFB2 TGFBR1 THBS1 TIAL1 TICAM1 TIMP4 TJP1 TLR2 TLR5 TNC TNF TNFAIP3 TNFSF11 TNIP1 TNK2 TNNI3 TNNT2 TP53 TP63 TP73 TPSG1 TRAF2 TRAM2 TREM1 TRIM2 TRIM58 TRPC6 TWIST1 TXN2 UBE2K UFD1 UPF1 VEGFA VGLL3 VPS33B VTN WDR77 WNT3A WTAP XAF1 XDH YAP1 ZBTB10 ZBTB16 ZEB1 ZFP57 ZMYND10 ZNF496

Column: 41467_2025_58151_MOESM5_ESM.xlsx-Shell_Ctx_vs_SAL-2000-2023_QIAGEN_All_rights_reserved
Genes (295): ABRA ACTA2 ADAM9 ADGRF5 ADH1C ADORA3 AGTR1 AGXT ALDH1A2 ALDH3A2 ANGPT2 AP2B1 AP2M1 AP2S1 APAF1 ARHGDIG ARTN AXL AZGP1 BAALC BAG1 BDNF BLACAT1 BMI1 BMP2 BRMS1 C10orf71 CAMTA1 CAMTA2 CASQ2 CASR CAV1 CAV3 CCN5 CHD5 CHKB CHUK CLDN1 CLDN3 CLDN4 CLEC4G CORIN CPEB2 CSNK2A1 CSRP3 CST5 CTDSP1 CTSA CUL7 CX3CL1 DCLK1 DDIT3 DEF6 DIO2 DIO3 DKC1 DLGAP1 DNAJB6 DPYSL2 DPYSL3 DVL1 ECM1 EEF1G EEF2K EFEMP1 EGFR EGR3 EHD2 EHMT2 ENDOG ERG ERP29 ESR1 ESR2 ESRP2 ETV1 ETV4 ETV5 EWSR1 EXOC7 FA2H FAF1 FAT1 FBLN5 FBXL5 FBXO42 FERMT3 FES FEV FEZF2 FGF10 FGF2 FGFR2 FGFR4 FHIT FOLR1 FOS FOXA2 FOXM1 FOXP3 FOXQ1 FSHR FZD4 GALNT4 GJB6 GJC2 GLI1 GLIPR2 GPI GSC GSTZ1 GUCY2C GUCY2F HDAC10 HEYL HMGA1 HMMR HNRNPA2B1 HNRNPAB HOXA7 HOXA9 HSD17B3 HSPBP1 ICAM1 IDH1 IDH2 IFNG IGF1 IHH IKBKB IKBKG IKZF1 IL1B IL2 INPP1 INPP5D ISX JUN KIFC1 KLF3 KRAS LASP1 LCN2 LGR4 LIN28B LPL LTK MAD2L2 MAOA MAP2K7 MAP3K10 MAP3K21 MAP3K9 MARCKSL1 MB MCAM MED28 MEF2A MEF2D MESP1 MESP2 MET MKNK1 MLXIP MNT MOV10L1 MRAS MRPS18B MSX2 MTDH MTPN MTUS1 MUC4 MYOZ2 NEDD4L NEDD9 NEUROD1 NFKBIA NFYB NME3 NOX4 NOX5 NR1H4 NRG1 NSD3 NSRP1 NTRK2 OGA OXSR1 PARP10 PCDH17 PCGF2 PDCD5 PDLIM1 PDLIM2 PIEZO1 PITX2 PIWIL4 PLCB1 PLCD1 PNPLA8 PODXL PPID PPP3CA PRKAA2 PRMT5 PRMT6 PROKR1 PROS1 PTBP3 PTGES PTPN23 RAB11FIP1 RAB7A RADIL RAF1 RAMP3 REL RGL2 RGS2 RHBDF1 RHOA RLN1 RORA RPL9 RPS4Y1 RPS6KB2 RTKN RTP1 S100A1 S100A4 SCUBE3 SEMA4C SENP7 SERPINE1 SERPINH1 SFRP4 SHOX2 SIN3B SKP2 SLC12A6 SLC1A5 SLC4A5 SMARCA4 SNAI1 SOX2 SPI1 SPRED2 SPZ1 SRC SRFBP1 SRGN ST6GALNAC1 STRN SUFU SVIL SYNCRIP SYT11 TCF25 TCF7L2 TERT TGFB1 TGFBR1 THEMIS2 THRAP3 TIAM2 TIMP3 TJP1 TMC6 TMC8 TNF TNFAIP3 TNNT2 TP63 TRG TRIB3 TRIM63 TRMT13 TSHZ3 TWIST1 TWIST2 UBQLN1 UHRF2 VAV3 WBP2 WNT1 WNT3A WNT7A YAP1 ZDHHC2 ZHX2 ZNF260 ZNF507 ZNF652 ZSCAN10

Column: 41467_2025_58151_MOESM5_ESM.xlsx-Shell_HC_vs_SAL-2000-2023_QIAGEN_All_rights_reserved
Genes (46): AMOT AMOTL1 AMOTL2 BAP1 BATF2 CHRM1 CHRM3 CREB3L4 CYP51A1 DDX25 DRAP1 EIF4G1 F10 F7 FA2H FBN1 FGF8 FOXD3 GCDH GDF15 GRK3 GUSB H3C14 HMGCR HOXA4 MAML1 MED16 MKI67 MSGN1 MSI2 NOTCH1 NPM1 NRDE2 PCBP2 PLAU PROM1 RAD9A RBPJ RHOJ RIPPLY2 SALL4 SETD2 SIX5 SREBF2 USP36 YOD1

Column: 41467_2025_58151_MOESM5_ESM.xlsx-Shell_Ext_vs_SAL-2000-2023_QIAGEN_All_rights_reserved
Genes (1154): ABCB4 ABL1 ABRA ACKR3 ACP1 ACVR1 ADAM12 ADAM19 ADAMTS1 ADAMTS5 ADAP1 ADCYAP1 ADCYAP1R1 ADGRE2 ADH1C ADIPOQ ADORA1 ADORA2A ADORA3 ADRA1A ADRA1B ADRA1D ADRA2B AGER AGT AGTR1 AGTR2 AGXT AHNAK AHR AHSG AIF1 AIRE AKT1 ALDH1A2 ALDH2 AMD1 ANGPT1 ANGPT2 ANTXR2 ANXA1 ANXA2 ANXA5 AP2B1 APC APEX1 APLN APOE APOM APP ARHGAP29 ARHGAP31 ARHGAP5 ARID1B ARNT ARRB1 ARTN ASAH1 ASNS ASS1 ATAD2 ATF4 ATG7 ATIC ATOX1 ATP8A2 AXL AZGP1 B4GALNT2 BAALC BACH1 BCAS3 BCKDHA BCL3 BCOR BDNF BEST4 BGN BHLHE40 BIRC5 BLACAT1 BMAL2 BMP1 BMP10 BMP2 BMP4 BMP7 BMPR2 BPIFB1 BPTF BRAF BRCA1 BRD2 BRD4 BRD7 BRS3 BSCL2 BTNL2 C10orf71 C1QA C1QL1 C1QTNF1 C1orf35 C3 C3AR1 C9 CABIN1 CACNA1C CALCA CALR CAMK2D CAMK2G CAMTA1 CAMTA2 CASP1 CASR CAT CAV1 CAV2 CBL CBX5 CBX7 CCDC88C CCKAR CCL2 CCL5 CCN1 CCN2 CCN4 CCN5 CCR2 CD36 CD38 CD40LG CD44 CD47 CD9 CDC25B CDC45 CDC73 CDCP1 CDH1 CDH2 CDK5R2 CDK9 CDKN1A CDKN2A CDX2 CEBPA CEBPB CEBPZ CENPX CFB CHD1 CHD4 CHD5 CHEK1 CHI3L1 CHRM1 CHUK CIITA CIP2A CISH CITED1 CLCA2 CLEC11A CLEC4G CLK1 CLK4 CMA1 CNOT1 CNOT3 CNOT9 CNR1 COL18A1 COL1A1 COL2A1 COL3A1 COL4A3 COL6A2 COL6A3 COL9A1 COLGALT1 COLQ CORIN CORT CP CPE CPEB1 CPEB2 CR1L CREB1 CREB3L1 CREBBP CREM CRK CRYM CSDE1 CSF1 CSF1R CSF2 CSF3 CSNK2A1 CST5 CTBP2 CTCF CTDSP1 CTNNAL1 CTNNB1 CTNND1 CTR9 CTSA CTSB CTSG CUX1 CX3CL1 CXCL12 CXCL5 CXCL8 CXCR3 CYFIP1 CYP19A1 CYP2E1 DAB2IP DACT3 DBT DCLK1 DDIT3 DDR1 DDR2 DDX17 DDX20 DDX4 DEF6 DGAT1 DGKE DICER1 DIO2 DIO3 DKC1 DKK1 DLGAP1 DLGAP3 DLX2 DMD DNAH8 DNAJB6 DNAJC15 DNASE2 DNMT1 DNMT3A DNMT3B DOK2 DPYSL2 DPYSL3 DROSHA DSP DUOXA1 DUSP1 DUSP5 DVL1 E2F1 E2F3 EDN1 EDNRA EEF1A1 EEF1G EGF EGFR EGR1 EHD2 EHMT1 EHMT2 EIF2A EIF2B5 EIF3I ELAVL1 ELF3 ELK1 ELK4 ELL ELN EMD EMP2 EN1 ENDOG ENG ENO1 ENTPD5 EOMES EP300 EPAS1 EPHB4 EPO EPOR EPRS1 ERBB2 ERBB3 ERBB4 ERG ERN1 ERO1A ESR1 ESR2 ESRRA ETS1 ETV1 ETV4 ETV5 ETV7 EXT1 EZH2 EZR F2 F2R F2RL1 F7 FAAH FADS2 FAIM FAM3B FAS FASN FAT1 FBN1 FBXL16 FBXO2 FBXW7 FCGR1A FERMT2 FERMT3 FEV FEZF2 FGF1 FGF10 FGF2 FGF21 FGF7 FGF8 FGFR1 FGFR2 FGFR3 FGFR4 FHIT FKBP10 FKBP5 FLI1 FLT1 FMR1 FN1 FOS FOSB FOXA1 FOXC2 FOXF2 FOXL2 FOXM1 FOXN2 FOXO1 FOXO3 FOXO4 FOXO6 FOXP3 FOXQ1 FST FSTL1 FTO FUBP3 FUT8 FZD1 FZD4 FZD7 FZD8 G0S2 G6PC3 GADD45G GATA1 GATA3 GATA4 GATA6 GBP1 GBP2 GDF11 GDF2 GDF7 GFI1 GFM1 GFRA2 GHR GHRH GHRL GJA1 GJB1 GJB6 GLI1 GLIPR1 GLIPR2 GLIS1 GLIS2 GLS GLUD1 GMNN GNA14 GNA15 GNAQ GNAS GNB1 GNB2 GNL2 GNRH1 GPC3 GPER1 GPI GPLD1 GPR65 GRAP2 GREB1 GRHL2 GRIN1 GRN GRP GSN GSR GSTO1 H1-2 H1-3 H2BC17 HABP2 HAND1 HAND2 HBEGF HDAC1 HDAC10 HDAC2 HDAC3 HDAC4 HDAC5 HDAC6 HDAC7 HDAC8 HDAC9 HEPH HES1 HEXIM1 HEY1 HEY2 HFE HGF HIF1A HJV HLTF HLX HMGA1 HMGA2 HMGN2 HMMR HMOX1 HMX2 HNF1B HNRNPA2B1 HNRNPAB HNRNPC HNRNPK HOXA1 HOXA10 HOXA11 HOXA7 HOXA9 HOXD11 HOXD13 HP1BP3 HRAS HSD11B1 HSD17B4 HSP90AA1 HSPA9 HSPG2 HSPH1 HTT HUNK ICMT ID1 ID2 ID3 IDH1 IFI16 IFNA2 IFNA4 IFNG IFNGR1 IGF1 IGF1R IGF2 IGF2BP1 IGF2BP3 IGFBP2 IGFBP5 IKBKB IKBKG IKZF1 IKZF3 IL10 IL10RA IL13 IL15 IL17A IL1A IL1B IL2 IL20 IL3 IL33 IL37 IL4 IL4R IL6 IL6R IL7 INHA INHBA INPP1 INPP5D INPP5K INS INSR INTS11 IPO9 IRAK3 IRAK4 IRF1 IRF3 IRF5 IRF8 IRS1 ISG15 ISLR ITGA11 ITGA2 ITGA5 ITGA9 ITGAV ITGB1 ITGB3 ITGB5 ITGB6 JAG1 JUN JUNB JUND KAT2B KCNJ10 KCTD11 KDM1A KDM5B KDM6B KDR KIFC1 KL KLF11 KLF13 KLF17 KLF2 KLF4 KLF6 KLF9 KLHL42 KMT2A KNG1 KPNA2 KRAS KRT14 LAMA4 LAMC1 LAMP2 LCN2 LDB1 LDLR LEF1 LEP LEPR LGALS1 LGALS3 LGALS3BP LGR4 LGR6 LHX1 LHX4 LIF LIMK1 LIN28A LIN28B LIPE LIPG LMNA LMO2 LMX1B LOX LOXL2 LPAR5 LPL LRP1 LRP6 LRPAP1 LRRC8C LTK LZTS2 MACROH2A1 MAD1L1 MAOA MAP2K1 MAP2K3 MAP2K5 MAP2K7 MAP3K21 MAPK1 MAPK11 MAPK14 MAPK3 MAPK7 MAPK8 MAPK8IP3 MAPK9 MARCHF5 MBD5 MC1R MC4R MCAM MECP2 MED12 MED16 MED26 MEF2A MEF2C MEF2D MEIS2 MEN1 MESP1 MESP2 MET METTL1 MEX3A MFAP4 MFGE8 MGAT5 MIA MKNK1 MKX MLXIP MLYCD MMP2 MNT MPC1 MRAS MSI2 MST1R MSTN MSX1 MSX2 MTA1 MTA2 MTA3 MTPN MUC1 MUC4 MXI1 MYB MYC MYCN MYF6 MYOC MYOCD MYOZ2 NAB1 NAB2 NAP1L2 NCF1 NCOA5 NCR2 NCSTN NDRG1 NDST2 NEDD9 NET1 NEUROG1 NEUROG2 NF1 NFAT5 NFATC2 NFATC3 NFATC4 NFKB1 NFKBIA NFYA NFYB NGF NHERF2 NIBAN2 NKX1-2 NKX6-1 NME1 NME2 NME3 NNMT NOD2 NOS3 NOSIP NOSTRIN NOTCH1 NOX4 NPAS4 NPC2 NPM1 NPPA NPPB NPR1 NPSR1 NR0B2 NR1H4 NR1I3 NR2F2 NR3C1 NR3C2 NR4A1 NRAS NRG1 NRG2 NRTN NSMCE3 NSRP1 NT5E NTN4 NTRK1 NTRK2 NUCLEOLIN NUPR1 OCLN OGA OGT OMG OMP ORC2 OSM OTX1 OXT P2RY12 P2RY2 PADI2 PAK1 PARM1 PARP1 PARP10 PAX3 PAX4 PAX5 PCDH17 PCGF2 PCSK1 PDE4A PDGFB PDGFC PDGFRA PDGFRB PDHA1 PDLIM1 PDLIM2 PDX1 PELP1 PF4 PFKFB2 PFKP PFN2 PGR PHLDA2 PIAS1 PIK3CA PIK3R1 PIN1 PITX2 PKD1 PKIA PKP2 PLA2G5 PLAG1 PLAT PLAU PLCB1 PLCG2 PLD1 PLG PLK1 PLPP3 PNPLA2 PODXL POLR2A POMC POR POSTN POU2F1 POU5F1 PPARA PPARD PPARG PPARGC1A PPID PPP2R3A PPP2R5A PPP2R5E PRDM2 PRKAA1 PRKAA2 PRKAG3 PRKAR2B PRKCA PRKCB PRKCD PRKCE PRKCZ PRKD1 PRKG1 PRKN PRL PRMT1 PRMT5 PRNP PROKR1 PROS1 PSMB11 PSPH PTAFR PTBP3 PTCH1 PTEN PTGER1 PTGER4 PTGES PTGFR PTGS2 PTH PTH1R PTK2 PTP4A1 PTP4A3 PTPA PTPN13 PTPN23 PTPN3 PTPN6 PTX3 PUF60 PURB QKI RAB11FIP1 RAC1 RAC2 RACK1 RAD21 RADIL RAF1 RAMAC RAMP3 RANBP2 RAP1GDS1 RAPGEF3 RARA RARG RASSF1 RB1 RBL1 RBM14 RBM17 RBMS1 RBMS3 RBPJ RCAN1 RCOR1 RECQL RECQL4 REL RELA REN RET RETN RETNLB RFC4 RFX1 RFX2 RFX5 RFXANK RGL2 RGS3 RHBDF1 RHO RHOA RHOBTB2 RHOJ RIMS2 RLIM RNASEH2B RND3 RNF138 RNF146 RNF20 ROCK1 ROR1 RPA2 RPL15 RPL21 RPL23A RPL5 RPL9 RPRD1B RPS14 RPS19 RPS25 RPS4Y1 RRAD RSPO1 RUNX1 RUNX2 RUNX3 RXRA RYK S100A1 S100A4 S100A8 S100A9 S1PR4 SALL4 SAT1 SAV1 SCD SCGB1A1 SDC3 SELP SEMA4C SEMA7A SENP1 SERP1 SERPINE1 SERPINF1 SERPINH1 SF1 SFN SFRP1 SFRP2 SFRP4 SFTPA1 SH2B2 SH3GL1 SH3KBP1 SHH SIN3A SIN3B SIRT1 SIRT3 SIRT6 SIX5 SLC12A6 SLC15A4 SLC17A6 SLC1A5 SLC20A1 SLC22A5 SLC2A1 SLC4A5 SMAD1 SMAD2 SMAD3 SMAD4 SMAD5 SMAD7 SMAP2 SMARCA4 SMARCB1 SMARCD3 SMG6 SMO SNAI1 SNAI2 SNCA SND1 SNRK SOD1 SOX1 SOX11 SOX2 SOX3 SOX4 SOX6 SOX9 SP1 SP110 SP3 SPARC SPDEF SPI1 SPP1 SPRED2 SPRR3 SPTLC2 SPZ1 SRC SRF SRFBP1 SRGAP1 SRSF1 SSBP2 SST SSTR2 SSTR5 ST3GAL4 STAM STAM2 STAMBP STAT1 STAT3 STAT4 STAT5B STAT6 STEAP3 STK11 STRAP STX12 STX2 STYX SUCNR1 SUCO SUMO1 SUMO3 SYNCRIP SYTL4 SYVN1 TAF4B TAFAZZIN TAL1 TBP TBX5 TBXT TCF12 TCF20 TCF25 TCF3 TERT TET1 TET2 TEX10 TFAP2C TFPI2 TFR2 TG TGFA TGFB1 TGFB2 TGFB3 TGFBR1 TGFBR2 TGFBR3 TGM2 THBS1 THBS4 THRB TIAL1 TIAM2 TIMP1 TIMP4 TJP1 TLR2 TLR4 TMEM59 TMOD1 TMPO TMPRSS6 TNF TNFAIP2 TNFRSF11B TNFSF11 TNNT2 TOP2A TOR2A TP53 TP63 TP73 TRAF3IP2 TRAF3IP3 TRAM2 TREM1 TREX1 TRIM37 TRIM71 TRMT13 TRPC5 TRPS1 TSC2 TSHZ3 TSPAN10 TSPAN14 TSPAN15 TSPAN17 TSPAN33 TSPAN5 TWIST1 TWIST2 TXN2 TXNIP TYMS UBA6 UBE2I UBE2K UCP2 UPF1 USP1 USP22 USP35 USP36 UTP18 VAV3 VCAN VDR VEGFA VEGFD VGLL3 VHL VPS33B VTN WAPL WASHC1 WDR5 WNT1 WNT11 WNT3A WNT4 WNT5A WNT5B WNT7A WWC1 WWP2 WWTR1 XDH XIAP XRN2 YAP1 YARS1 YBX1 YWHAZ YY1 ZBTB14 ZEB1 ZEB2 ZMIZ2 ZNF148 ZNF260 ZNF300 ZNF496 ZNF507
